Paper: PMC8594918 (part 1 of 2)
Gene lists read by software from the paper's tables and supplementary files (Rummagene). Names were converted to human gene symbols, whatever the organism studied; row order is not kept.

Column: elife-67396-supp1.xlsx-1c-Supplementary_File_1c_List_of_top_DE_genes_per_cluster_in_Figure_1
Caption: (n = 3) into this study, being untreated with topical corticosteroids for this flare (**Supplementary file 1a**)  Supplementary tables.(a) Clinical data and laboratory analysis. (b) Summary of technical information regarding library preparation and sequencing. (c) List of top DE genes per cluster in Figure 1—figure supplement 1Figure 1. (d) Absolute and relative cluster size in Figure 2. (e) List of DE genes per meta-cluster in Figure 3. (f) List of the DE genes per cluster in Figure 2. (g) GWAS risk genes per meta-cluster in Figure 3G. (h) AqH cytokine level in Figure 4. (i) Cytokine serum level in Figure 4—figure supplement 2
Genes (1160): IRF4 TXN2 FXN HMGB2 NDUFA1 RPL26 MT-CO3 EIF2S2 TVP23A IL2RA EMC4 JUNB RPL29 CENPM DYNLT1 STAT1 UGCG TRAM1 IMP4 HNMT ALOX5AP EEF1D RPL10A SMPD3 PPP1R14B VDAC2 C1orf162 FBP1 GOLIM4 SEC61B PFN1 RHOG MPEG1 ANAPC15 ATF5 ATP5MC3 TMED4 DHFR CDKN1A C19orf53 MARCHF1 GNG5 CORO1A CLEC4E SPI1 SNRPD3 LYAR SLC25A5 RPL37 IL1R2 VPREB3 NET1 P2RX5 MCL1 CAV1 TP53 TNRC6B CLTC HMGA1 ADAM17 SUB1 CD8B EEF1B2 RAN RNF145 GADD45GIP1 HNRNPAB GBP5 UBXN4 GABARAPL2 PHB1 MT-ND2 PCNA CD79B ANP32E MRC1 DERL3 GPX4 FGR TUBA1B UBC GNL3 COX6A1 MTCH2 PARP1 SPTSSA EMC7 PHC2 GRINA ZBTB38 THRAP3 C2orf68 CXCR3 APOBEC3A DEK VAMP5 NDUFS8 BAG1 C1orf56 CCL4 SPCS2 GNG7 MRPL51 NDUFA12 PAN2 PRELID1 MAFB HNRNPD RPS3 SEC63 NDUFC2 LAMP3 LSM3 SDF2L1 ATF4 C1QB RFTN1 MIDEAS LMAN1 P4HB ENSA RBM47 RGS1 CD82 MPC1 EPSTI1 MRPL18 EIF3J CSNK1A1 S100A10 PSAP OSTC EIF4EBP1 LAD1 NPM1 RPL35A UQCC2 BCL10 RPL17 CCL5 TMT1A CD4 TMEM258 DUSP4 LILRA4 CRELD2 H3-3B C16orf54 HLA-DPA1 MRPL21 TGFBI RAC1 ATP6V0E1 OGT SEC14L1 MED13L SRSF2 LIMCH1 PRF1 GZMK UBE2F MRPL22 FNBP1 SAMHD1 OST4 TIMP1 RPS27 CD7 VSIG4 LAPTM5 CNP PRRC2C TMPO TMA16 HLA-DMB PPM1K CCNC GZMH SPIB GAPT FCGR2A CISD2 STK17A RHOA ITM2B POLE3 DNAJC9 STK4 ISCU LSM12 RPS13 KIF2A FMNL3 PGK1 RGS2 IER3IP1 LYZ PFKFB3 MGAT1 MOB1A GABARAP PARK7 LTB STAT2 SEC22B CSF3R NDUFS6 SFT2D2 RPL18A LCK UBE2L3 GIGYF1 PCLAF CHD9 REL LY96 TNFRSF18 TMSB4X FABP5 PMVK CTBP1 SNRPF ATP5ME RPL6 SLC25A4 TRA2A RETREG2 ATP5MF VSIR SSRP1 NBEAL1 PHF19 SMIM14 MYL6 PPM1G POU2F2 PNRC1 LIMS1 NUDCD2 MT1X CTSZ CALHM6 STOML2 MT-ATP6 TMEM263 DPYSL2 FPR1 ISOC2 APP HSP90B1 ITGAE RPLP1 HLA-B BIRC5 APPL1 TMEM208 NABP1 UQCRH DDX39A FCER1G IDH3A CCR1 ANKRD22 RPL34 RPL28 MT-ND3 RPL18 SULF2 PDIA6 CLEC10A DCK CENPX TMEM256 RNF130 ELL2 ZEB2 IER2 HLA-DQB1 RPL7A TOMM5 NPC2 RPS4X RHOC ATP5IF1 DUSP1 FCGRT TIMM10 VIM HLA-DRB5 SIVA1 KCNJ2 C1QA SEL1L3 ZNF652 TBL1XR1 RPLP0 GRSF1 CCNA2 PSMB2 LY86 NDUFAB1 TYMS LSP1 ARPC3 RSRC1 POLD2 ARPC4 CTSD PTMA MYDGF RPL10 UBE2S LILRB4 MRPL20 SAR1A MARCO APOBEC3G RPL3 NOP53 EIF5A NUCLEOLIN SDC1 EDEM1 RPL11 EGR1 LAPTM4A EEF1A1 MAF CSTA TSEN15 ARF6 RPL12 MRPS15 ID2 MDM4 ELP5 LIMD2 CLEC7A MS4A1 RNASET2 MEF2C RPS25 PTPN1 C1QBP RPL36 ATP5F1E LDHA GGH SMCO4 ACTB PGAM1 SRSF6 RBM17 SMARCB1 GAPDH PSMB1 TPI1 GANAB RAD23A PSMA5 USP1 SQLE WSB1 CD3E PPA1 APLP2 MAP3K13 KRT10 CTSH GINS2 NFKBIA IGLL5 PPIA IFITM1 H3-3A HLA-DPB1 RBM6 DCUN1D1 ADAM19 CD68 ETV3 MRPL41 TIMM8B MYL12B PSMA3 RPL22L1 SEC61G CAPZA1 GNAI2 PMAIP1 LGALS2 CCDC167 CD93 CDK2AP2 ACP5 LGALS1 SYPL1 PPP2R5C NDUFA13 SNRNP25 CD200 BTG2 MRPL12 SSR4 CD163 SIAH2 CDK4 ZFP36L1 ISG15 RASGRP3 UQCR10 MTDH ACTG1 BHLHE41 SNX2 DAPP1 DDX21 MZT2B SLC25A37 GSN TMSB10 RPL27A COX8A CD3G RPS15A CNIH4 ZCRB1 NKG7 RNASE6 TPD52 SELENOS IL2RG SUMF2 NDUFB4 GCA LDHB NOP10 LSM5 H1-2 CBX5 RPL35 FTH1 FKBP1A CEBPB RPS23 TSPAN13 XCL1 RASSF3 SERBP1 EIF1 THAP5 CD74 NDUFB7 S100A6 COX7A2 AP1S2 PYCARD EIF5B POP7 FSCN1 CENPA MT-ND6 RPL37A RNF149 NCOR2 ARID1B BNIP3L PIM2 SNRPB PFKFB2 PDCD4 NOPCHAP1 HSPA8 CRIP1 LY75 FAM120A SELENOT HOPX HLA-DQA1 GRN POU2AF1 HNRNPA2B1 LAGE3 STMN1 PTTG1 TMEM167A NDUFB8 MRPL23 GZMM HSPB1 MRPL52 TXN TOMM22 UCP2 KLRB1 MAD2L1 WASF2 TOMM7 MRPS34 MRPS33 CD99 CHCHD2 NDUFB10 SMC4 CCDC50 ARPC1B SARAF SRGN GTF2A2 LRR1 TOR3A JPT1 TIMM17A PLEK CMSS1 TMEM147 POGLUT1 RPS19BP1 IL2RB MT-CYB CLEC4C ISG20 MT2A CD63 RPL31 POLR2J NAIP SHCBP1 ELOC TCF4 HAX1 SERP1 TNFRSF17 IFITM2 GMFG CTNNB1 RPS15 HSPD1 DDX46 HMGB1 PPDPF COX6C BOLA3 FKBP5 GAS6 IFT57 TCEA1 BEST1 PHACTR1 DUSP6 PRDX2 COX6B1 RPL5 NOL7 ARID3A NIBAN3 COX7B STK17B SP110 ATOX1 JCHAIN MATK HLA-A ZDHHC12 GLRX CCL19 SERF2 SAMSN1 TMED9 NDUFC1 CMC1 COPE PHACTR2 ARPC5L GSTP1 ATAD2 ARID2 RACK1 TNFRSF13B BCL11A GCSH RPL38 PARP14 DAZAP2 USF2 HCST CLPTM1L S100A4 PPP1R14A CDC42SE2 RPS7 MGLL MLEC NFKB1 FGD2 TBC1D8 RALGPS2 SERPINF1 CCNG2 PLD4 MT-ND5 RPL13A SRRM2 SPECC1 CD83 UBD GZMA ERLEC1 IDO1 TYMP H6PD NRP2 COX5A SERPINB1 SCIMP RPS19 NDUFAF8 UBB NME1 RNF181 RPS14 CKS2 ORAI2 RPL41 CISD1 EMP3 FCRLA THBS1 POLR2F MAP3K14 DAD1 HNRNPH1 PABPC1 CCL17 ITGB2 LAMP5 MZB1 GPM6B RPL8 PRDX1 RPL22 KLRD1 MT-CO2 PHPT1 PSMA2 RER1 DHRS3 PCMTD1 MRPL14 LST1 ENO1 RPL4 MANF CALR S100A12 IRF8 SYNGR2 TAPBP MYL12A IFNGR2 RPL27 ATRAID ARGLU1 IAH1 TNFRSF13C TIMCC SOCS3 EIF2S3 EFHD2 BTG1 GLUL FCGR3A ADM WARS1 MT-CO1 RPS10 ARHGAP24 ETV6 SLC2A3 MBD2 ALG5 ANAPC5 SET POLR2I PLP2 FAM162A PPIB RPL7 TRMT112 H2AZ1 MESD GIMAP7 CFD BIRC3 HLA-E CYBA CD84 PDLIM1 ZNF593 CD22 PSMB6 SRP72 SPCS1 DDIT4 MT-ND1 CDKN3 MIF RPA3 RPLP2 BANK1 GBP1 RPL26L1 NDUFA6 FCN1 RPL24 UPP1 ATP5PO DCPS DNAJC15 PARVB TMEM106C CYSLTR1 EEF2 UFM1 ARPC2 BCAS4 SDCBP DNAJC3 MRPL55 EIF3E HLA-DRB1 RPS5 SLC35B1 NDUFB6 GMNN ACP1 FGL2 TMEM176A SSR3 RPS20 RIN2 MRPL11 CTSB RPS8 BCL2L14 UBE2J1 IDH2 ALDH2 MARCKSL1 ATP6V1G1 TXNDC11 SH3KBP1 HMGN2 ATG101 C1QC JAK3 KDELR2 IFNGR1 C6orf62 GYPC PTGDS CYBB ANXA5 RPL36A RPL13 CCL2 CLIC3 IL13RA1 S100A8 IER3 TOP1 HSP90AB1 CEP350 TOR1AIP2 UBE2G1 NAMPT TXNIP RRM2 NDUFS7 NAA38 AQP9 TXK TLR2 EXOSC6 SERPINB9 RPS6 COX17 SMU1 RAP2B SLC11A1 CST7 CORO1C POLR2L CKS1B RPS4Y1 HLA-DRA RPS29 SNRPE CD79A H2AZ2 PCBP1 SOD2 CCR7 PSMA7 RPS12 COXFA4 S100A11 PTEN CD300E RPS6KB2 GTSE1 RPL21 SLC35F6 UBE2D2 APOL6 NUCKS1 NR4A3 LSM7 BLNK EAF2 FKBP11 IL3RA PIN1 CALM2 ATP5PF PLIN2 TNFSF10 ITGAX TMED2 RREB1 CLSPN LSM4 PTGIR CD52 PIP4K2A SOX4 SNRPG MT-ATP8 ARHGDIA STXBP2 MRPS16 CERS6 SLIRP RPS21 ATP6V1F SPATS2 MACROH2A1 RBPJ NCF2 CYCS HK2 TNFAIP2 GK KCTD12 KRTCAP2 GTF3A EBNA1BP2 ROMO1 RALY HINT1 NDUFV3 VAMP8 PEBP1 NDUFB3 RPL9 ARHGDIB VMP1 CALM3 CYC1 SCAMP5 CLN8 HMGN3 PLSCR1 CD69 RPS16 TK1 KLRC2 TSPYL1 LRRC59 DEF8 ARL6IP4 CD24 PPP3CA FAM3C MT-ND4 CTSS HSPA5 AIM2 SNRPC TNFRSF4 IFITM3 HSH2D FBL YWHAZ FCGR1A GSTO1 HERPUD1 CCDC69 RPS27A AHR SNX10 CD2 NAP1L1 JTB SH3BGRL3 PPP1CB DUSP5 CYB561A3 MKI67 IRF7 SNU13 HLA-C RPL19 COXFA4L3 OAZ1 UPF3A B4GALT1 MYBL2 SUSD6 CEBPD POMP NHP2 HVCN1 NDUFA11 RPS28 LMAN2 RPS18 TUBA1C BLK LGALS9 CD14 DCTPP1 AIF1 KLRC1 APOBEC3C TRIM38 CIITA RABAC1 CXCR4 ATP5MC2 SCT PLAAT4 RPS26 HMGB3 ODC1 IFI6 ACSL1 DOCK5 CNOT9 TENT5C RRBP1 PDAP1 PHKG1 TOB1 MS4A7 YIF1A TBCA ACTR2 EVL GZMB CCDC186 SSR1 NUSAP1 MRPL57 AP2S1 MSR1 CBX6 SPP1 RPSA RAC2 TCL1A CXCL10 TMED10 RANBP1 PSME2 PLAC8 EMC6 NDUFB9 SRGAP2 RPL32 RASSF4 ANP32B NACA TPM3 AK6 XBP1 PIK3AP1 ABI2 ZFAND5 ITM2C RUFY3 RTN4 MRPS12 PRDX4 RPL23A CSF2RA XIAP GDI2 GIMAP4 PTPRC BACH1 LILRA5 SELL BCL2A1 SRP14 NDUFV2 PKHD1L1 COTL1 BROX MRPL36 S100A9 CD27 CD8A IGLL1 TSPO LAP3 SRM DDT EIF5 CNPY2 ST3GAL5 RAP1GDS1 PSMD8 GTF3C6 DYNLL1 SNF8 PLPP5 YWHAE CD19 RNF144B CD37 SEC11C HMGN1 IRF2BPL RPS3A PTPN6 B2M BASP1 DTYMK FTL SNRPD1 CD320 CENPW FOS MPC2 MS4A6A RAB9A GPR157 RNASEH1 WTAP GNLY NOTCH4 LY6E RPL14 HINT2 CCDC34 IGL CORO1B SPCS3 BNIP3 RPS9 SLC20A1 RPS2 CHP1 RAB13 XCL2 CFLAR TXNL4A PDIA4 HELLS RPS11 ARL4C UQCRQ MARCKS HNRNPC TPM4 CDC42SE1 ATP5MC1 TMEM176B SNX3 IFI30 CDC42 H4C3 NOP56 CTSW YBX1 BLOC1S1 SELENOH CLEC2D TYROBP RAB31 STX7 SAT1 VCAN SAP30 PKM C12orf75 TDG CCDC88A HSBP1 FKBP2 SELENOK PDCD5 MAP1A ERH ARLN CTNNAL1 CENPU LRRK1 ANAPC11 PRDX5 MNDA CXXC5 NXPE3 VEGFB TNFSF13B SEC61A1 ERO1A RPS17 CD38 ZC3H4 LYN CD3D MAPKAPK2 RUNX2 MICOS10 RPL39 MRPL40 DUT TUBB HSPE1 RPL30 AURKAIP1 APEX1 REPIN1 APOL2 BRI3 ZFP36 SERPINA1 INSR CST3 RNASEH2C ARPC5 RPS27L SLCO5A1 R3HDM2 VOPP1 IL7R RELB IL32 TIMM13 EIF1AX SLC16A3 RBX1 HLA-DMA SMC2 RPL15 PNOC ZNF706 SPOP

Column: elife-67396-supp1.xlsx-1e-Supplementary_File_1e_List_of_DE_genes_per_meta_cluster_in_Figure_3
Genes (1788): ABHD14B GET3 PCNP ZNHIT3 SMC4 C16orf54 CLDND1 RBBP7 YIPF3 CHMP4B GTF3A COMT NOSIP CWC15 CD2BP2 KPNA2 SOD1 DDAH2 TUBA4A BLOC1S1 COPB1 CREG1 DUSP1 EIF3I RAC2 EVL IQGAP1 S100A8 GRAP2 MRPS6 TANK CLIC3 TMEM50A OSTF1 B2M THOC7 COPS4 UBE2D2 TP53 TBCD GBP1 SIRPB1 SBDS IFI35 DUSP5 MRPL10 WARS1 MAP2K1 IL1RN TMEM160 APRT PRDM1 HMGB1 HLA-DRB5 P4HB PRKAR1A PSMD2 LMO4 SPIB GLUL RAB5C XRCC5 COX6B1 ARHGEF1 VAPA CAMK4 ATP5F1B GNS EPB41 IFI27 MRFAP1 ESYT2 TAF7 GPR171 UQCRC1 HLA-B APOBEC3G FDPS AQP3 CORO1A RTF2 JUND JUNB MAP3K7CL PPIB CNIH1 ARF1 NCOR2 SMC3 ZNF22 NRBF2 PEBP1 DPYD CALCOCO2 ZFAND6 NDUFV2 FGD3 CD2 NCF1 ITM2A SAT1 TRADD CD300E NME2 FYB1 SPCS1 TFEC ARGLU1 FGR SPAG7 TOMM22 SLC15A4 ANXA2R SH3GLB1 ICAM2 H3-3A MT1E DHPS PSENEN PRKCSH RHOC NOTCH2 OPTN SEPTIN9 CAPZA2 AKR7A2 CARHSP1 DCK SOCS2 MRPL14 PDIA4 PSMA4 METTL23 BZW1 STUB1 ARHGDIA DNPH1 KLRC1 CTSB DERL2 PRKCH NCOR1 PNRC2 FDFT1 EEF1A1 APLP2 DUS2 RBM8A EEF1B2 PDHB SNRPG ETFB LAT ANKRD40 PCED1B IRF2 CMTM6 COMMD8 FPR1 GNLY MDM4 UQCRFS1 STK17A COX14 FLNA TC2N MOB4 RAP1A NDUFB9 SSNA1 ARHGAP25 CDC37 ATP6V0E1 VSIG4 SNX2 KLRD1 IRF8 POLR2G ARL6IP5 NAA10 NASP SYPL1 SLC16A6 ABRACL RBM3 SRP54 CENPW THRAP3 NSD3 IER2 EZR COPZ1 TKT JAGN1 PECAM1 THAP5 GIGYF1 JUN PTAFR AP2S1 SEC61B CNBP HPCAL1 KCNJ2 ATP5F1A IRF7 CCNDBP1 ATP5MK GID8 SNX17 ITGA4 BLK PSME2 ERG28 LGALS2 OLFM2 NCKAP1L EIF4G2 LGALS3 CD46 SELENOT SAFB RETREG2 CYC1 SLC25A6 LARP7 EIF3F SH3BGRL ANKRD22 MYO1F COX5A GTF3C6 ALOX15B FTL MTFP1 SFT2D1 MRPL54 PRPF38B PDCD6 CST7 CCT6A TSC22D3 ESD SEPHS2 HCST PAXX YWHAB ASF1A GK HLA-F LARP1 ATP5PO SLIRP CD302 H3-3B NPM1 CTNNBL1 ENY2 DDIT4 DYNC1I2 WAS HP1BP3 STMN1 RNASE6 MAD2L2 PTTG1IP HNRNPH1 LY6E PSMD13 RNF130 APMAP MPEG1 SPOCK2 DDX24 EIF4A1 MEAF6 MRPL3 TMEM165 KLRB1 NICOL1 CTSD CORO1B AOAH RAB37 MT1X NDUFA12 EIF4H TWF2 TUBB RAB33A LYN LPXN ITGB7 RALY LRP10 UBA52 ZNF428 TRAPPC5 CD83 SUMO1 NFKBIA SORT1 DAD1 MORF4L1 SSR2 ARL2BP SIT1 CCDC69 IRF3 B4GALT1 CLEC10A NSMCE1 CDC42SE1 BUB3 MIF CFLAR EIF4E2 RHOBTB3 CYRIB PTPN1 LYZ CD300A FNTA UBE2N FBP1 TERF2IP GRB2 PSMA5 VPS51 ATM SHOC2 NDFIP1 RGS1 ARID4B TRAPPC6A FCER1G SURF1 CD200 PFDN4 ST13 MRPL48 FSCN1 PRPF40A KARS1 CD53 IL16 CCT5 PBXIP1 SF3B2 HNRNPH2 DUSP3 MARCKS OGFR EIF5A C18orf32 CYFIP2 VPS28 CD79A GTF2I DENND1C TSC22D4 GNB1 VPREB3 PPHLN1 NFATC3 GAA TAGAP PPT1 TMEM123 TMED5 SMAP2 CYB5A PASK GABARAPL2 IRF1 CTSC MRPS18C CD163 OTUB1 CCM2 TCEA1 ATP5MF UFC1 SF1 TSEN34 FOSB EAPP CCNH CSF2RA MX2 HSBP1 TUFM GTF2A2 FIS1 CHMP4A RNF145 MAD1L1 PDCL3 SNU13 UBE2S IL13RA1 SPSB3 SCML4 NUBP1 CYBA ARPC3 YWHAZ PDZD11 PSME1 CTSH CALR CNIH4 CD38 AQP9 HK2 PLAC8 TRA2A RAC1 NUDT5 FAU U2SURP MAP4K1 ATRX TNFRSF4 TOB1 GPBP1 CHPT1 SHKBP1 RAB32 UBE2L6 SNRPC TECR SIGLEC10 ATP1A1 GBP4 HLA-DRA CD48 DAXX RTRAF IFITM2 EIF1AX SNX6 RNASEH2B TMBIM6 LSM12 TYMS PIP4K2A APEX1 LAP3 PRNP LYSMD2 RTN4 LAMTOR1 HNRNPA2B1 COPB2 OGFRL1 SUPT4H1 TRIR CCDC167 LCP2 NDUFB3 NDRG1 ANPEP RACK1 CTSZ SMIM7 TRABD C1D DENND2D AKR1B1 SEPTIN1 TYROBP UXS1 TXN PSMA3 DNAJC15 PIK3IP1 SDHD C9orf78 DNAJA1 CLEC2B OLA1 SERBP1 SLC7A7 MSN CD3D ARPC5 AREG PTPRC RIN2 EEF2 S100A4 AIM2 ATP5F1C HNRNPDL DNAJC7 TNFRSF14 MARCKSL1 TNFAIP8 CLNS1A BCAS2 PTK2B ATP6V1B2 PSMB3 TPM3 CLTA ENSA ARHGAP15 EMP3 PDE4DIP RSL24D1 TGFB1 PPIG THOC2 TMSB10 CCND3 DNAJC5 TMSB4X MYOF CCL19 PLAAT4 PYM1 ATP6V1F PHB1 FKBP3 TEX264 POLR1D CCT4 RHOA THEMIS2 SRPK2 PSMD4 LGALS1 MACROH2A1 TMEM14C HERPUD1 RBM6 JAK2 MRPS15 TMEM176A CHD3 CD74 MDH1 FYN HNRNPF ISG15 IL10RA NDUFAF3 DCTN3 PSMC4 TAGLN2 G3BP2 DUSP11 DYNLRB1 POMP CD40LG GZMK PLAUR ATF5 OAZ1 ST3GAL1 ARL14EP PDXK MAGOH PLIN2 NOB1 ZNG1B XRN2 TADA3 C12orf75 UBE2I ITSN2 HSP90AA1 LPCAT2 PNRC1 VDAC3 PABPC1 SLTM CIRBP GSDMD GZMB RBM39 S100B CD81 CEBPB MTDH PHAX OXNAD1 PSAP MYC ANXA7 TLN1 SLC11A1 TLR2 PSMC1 UBE2J1 PILRB ATP6V0D1 ISCU KLF6 NCF4 RCSD1 STAT1 AP2M1 NDUFB5 CDC42 SRSF7 CD33 SNRPB TINF2 KLHDC2 FKBP5 GAPDH TMEM14B CDC123 SERPINB9 ANXA4 PIK3CB IRAK3 MED10 SUMO2 SRI PSMD7 MS4A1 LHFPL2 BLVRB DDX21 TPP1 EGLN3 FCGR3A ZNF90 CYCS SKAP1 CAP1 CCAR1 SNRPB2 S100A9 DDT MVP KRAS PSMB1 DDX46 EIF1 NUCB2 YWHAE SF3A1 HEBP2 RAP1B IL32 SEC61G SH3BP1 PARVG FPR2 SDHB MDH2 ARFGAP2 RAB2A CHMP3 TRAPPC4 SRSF4 CAPG CCDC85B FAM174C IDI1 LRRK2 UBA2 NUB1 HLA-DPA1 PSTPIP2 CTSL ARHGAP18 SCPEP1 LCP1 DYNLT1 PTTG1 IL1R2 RAB34 KIFC1 GZMH ACAA1 EMB VASP NME1 PSMB2 GNB2 KLRC2 CDKN1A HSPD1 TOMM5 COX8A TCIRG1 YTHDF2 C3AR1 RUVBL1 CRYBG1 CHST12 CCL3 NAP1L1 ASAH1 DEF6 EMC3 S100A6 EIF6 FGFR1OP2 SEM1 PYURF USP16 ERGIC3 CD8B RER1 COX7B PSMC6 BCAP31 PIH1D1 RABAC1 UBB DCTN2 PDCD10 BAZ1A IKZF1 SEPTIN6 MRPL51 HMGB2 WASF2 PRELID1 FUT7 CD59 EFHD2 GGNBP2 MXI1 CCDC12 EVI2B SMIM14 MANF CNN2 IMPDH2 ITM2B APOL1 HEXB AKR1A1 WDR26 SAP30 HNRNPM STAT3 MAP2K2 METTL9 SLC25A37 ACP1 SRSF3 PHKG1 SRSF5 ADM FTH1 XRCC6 RORA NCF2 REL CCR7 PPA1 GBP5 SCIMP TMC6 SUB1 GSTO1 TMEM51 EIF4E FBXW5 PHYKPL CFL1 SAFB2 AATF CHMP5 ATF4 TNFRSF1A PCNA PPP3CA RGL4 CNDP2 ATP5PB NENF BCL10 C6orf62 SNRPD1 RAB14 FOSL2 PFDN5 TSSC4 FERMT3 GMFG DPP4 RNASE2 MFF COMMD6 NUTF2 RAB13 ZYX SNX10 APOBEC3H ABHD17A PPIL3 IMP3 ANXA11 PSMA2 MPG CALM1 SPI1 RGS18 GM2A PLD3 ARID5A ECI2 PSMC3 CASP1 PCMT1 OST4 COX6C SLF1 YPEL3 SNX3 EDF1 HADHB TOX4 PLEKHO1 ACTB CNPY3 TIMP1 LRRC25 EIF3E CD44 OS9 COMMD3 HDDC2 CXCR3 IFITM3 GIMAP6 FLOT1 SEC11A RHEB TNFRSF1B MRPL47 STING1 MAGED2 UQCR11 NKG7 LAPTM5 RHOU BSG TNFSF10 LY86 HLA-DRB1 PPDPF GLOD4 DECR1 UBC SRSF6 HNRNPH3 PTGES3 TMA7 YBX3 M6PR H2AZ1 KIF5B CTSS PKM EPC1 GPR18 RNASET2 MT2A ACAA2 LSM2 APOBEC3C TRMT112 RNF187 RNASE1 SH2D1A VKORC1 ABHD12 NOP56 PRCP FIP1L1 TPT1 VAMP5 CMTM7 MRPL22 UBASH3A DERL1 UBXN4 CALHM6 AGTPBP1 ARHGAP9 REPIN1 ARPC1B TLR8 MGAT1 ATP5F1D PSMB8 BTF3 SECTM1 NDUFS2 COPS6 NCK1 REXO2 TRAF3IP3 TPST2 PHC2 STRAP WDR33 NMI EIF3G SCAMP2 RASSF5 SRP9 SF3B1 GFUS MRPL28 NAMPT SMARCB1 PDCD4 FOS WTAP MTHFD2 TLE5 TCF7 KRTCAP2 PPP1R14B S1PR4 SDHA JAKMIP1 ATP5MG NUCB1 TPR PYCARD HADHA CACYBP USP10 HSD17B11 ALOX5 RASSF4 GPSM3 NUP58 POLR2E ADRM1 WDR45B RAB11B DOK2 DPM1 FNBP1 ATP1B3 EHD1 JAK1 VAMP8 S100A11 BIRC3 GOLIM4 UBE2R2 IQGAP2 CYSTM1 IL2RG PGLS RSL1D1 SLAMF8 UBE2D3 VCAN RNPS1 HNRNPK FCGR2B ABHD3 PHB2 TNFRSF18 MCUB FKBP8 MARCO PCID2 PPP4C SAMHD1 JPT1 HSPA6 DHRS3 BIN2 AIP SELENOF GIMAP2 DUSP4 BTG2 SEC22B ACTR10 PNN P4HA1 IFI27L2 RHOG RHOB CTBP1 SASH3 HAPLN3 TAP1 MCTS1 EIF4A2 HDAC1 TBCC GIMAP1 CAPN2 SERPINB1 SIAH2 PIN4 TRAPPC1 PPP1R12A RGS10 HSPA5 EWSR1 LAMP1 ROCK1 IFIT3 IFNGR1 PPP2R5C LILRB3 CLTB SLC75A1 SAT2 NINJ1 PRDX2 KCNMA1 ADD3 CCNG2 FCGRT TCN2 ILK ITGAM RESF1 GSTP1 GIMAP4 MBP CRIP1 LMAN2 SUSD3 BUD23 CSNK2B NDUFA13 SQSTM1 ATP5PD ID2 IGFLR1 PTPN4 DAP S100A10 HLA-E RAMP1 CD68 GZMA C14orf119 HLA-DPB1 NHERF1 HIGD2A GPI NDUFA10 PSMA1 PRKAG1 H2AZ2 ATP5PF NDUFS7 RAB10 EEF1G SPINT2 DNAJC8 RRAGA DUT NOP53 SRSF8 EIF4A3 GPR34 AURKAIP1 PPP2R1A PPP1R2 SYNGR2 IL10RB LSP1 ETV6 CYTIP ASGR1 RSF1 TBC1D10C ESYT1 LDHB EIF2S2 SYNE2 CHCHD10 TBCB EIF4B ATRAID COPS3 SURF4 PYHIN1 GYPC PDCD5 GNAQ PRR13 RBCK1 ATP6V1D SMC1A TTC3 PGAM1 PIM1 PPM1G BRI3 TRAM1 ANKRD44 VCP PLP2 RAB20 CD96 ARF3 SLC35F6 GUK1 CSF3R HMGA1 SKP1 TUT4 LGALS9 C1orf56 SF3B6 ELOVL5 SELL CAST HBB MRPS7 GAS7 DNAJB6 ITM2C PSMC5 TSLIG1 LAMTOR4 STK17B PSMB10 EIF2S3 TYMP MYL12B RHOH SH3BGRL3 LTB DNAJA2 NDUFA8 SDF2 HLA-DQB1 SLC2A3 UBL7 NAP1L4 WDR83OS IFI44L ACSL4 TMED4 ITGB1 ANTKMT FGL2 SELENOS CIB1 NDUFB4 TMEM219 RELB ATXN10 TNFRSF25 CYLD SELENOK HIKESHI PPP2CA IL17RA SLC25A5 CCNL1 CD27 GPR183 SAMSN1 CARS2 AGFG1 NDUFB11 TOMM7 PDIA3 HLA-DMB EEIG1 MSR1 PSMC2 VIM IFITM1 TUBA1A TMEM183A HAX1 FCGR2A CUTA MARCHF1 GBP2 UPP1 NR1H2 SIRPG CD86 ADGRE5 UBD SERPINA1 MCL1 PRDX1 DCXR IL18BP SYTL1 PRDX3 HNRNPA1 RANBP1 IFI30 TAX1BP1 ARHGAP30 BUD31 ARLN LACTB CD8A HLA-DMA ALDH9A1 EIF3M MATK TPI1 CALM2 SSBP1 NBPF19 PAIP2 TMEM59 VBP1 WASHC3 HMGN1 ITGAE SULF2 MFSD1 ANXA2 CD37 NUDC VSIR BANK1 TBL1XR1 MRPS34 DAP3 PSMD6 TALDO1 DOCK5 VDAC1 RBMX MRPS31 TMEM258 PNISR AXL BCL2L14 PPP1CA PTGER2 EIF3H PLSCR1 EHBP1L1 BTG1 UBE2A NMT1 PGD TSPO SOCS1 ATP5MC3 LYL1 NSA2 NRBP1 SDF4 SRP19 CHMP7 RGS14 SUCLG1 UFD1 COTL1 ALOX5AP PPP1R18 ATP5ME PSMB7 TXNIP HSP90B1 VEGFA NDUFA9 TMEM179B HCLS1 CAPZA1 SAMD3 ELF1 FIBP HBA1 LITAF PFDN2 SNF8 ARPC2 SQOR ZNF683 LAD1 FAM162A BIN1 HSP90AB1 NDUFA11 OCIAD1 NDUFA1 ITGB2 ST8SIA4 PSMG2 IGBP1 PPP1CB BTN3A2 GCHFR MEF2A NOP10 YWHAQ CHI3L2 INSR SELENOH PRDX6 ATG3 H2AJ CSK DHRS7 TXNL1 FAM13A HNRNPA3 FBXO7 PGP CCT2 BRK1 DBNL CCL5 SET NDUFC2 ATP5IF1 PPP1R7 VOPP1 UQCRH PHPT1 STAT2 TUBB4B RNF167 SNW1 FAM50A ENO1 SERF2 KGD4 UBE2L3 CSTA CYTH1 LDHA MYDGF ICAM3 UQCRB CIAO2B HTATSF1 SP110 ATP6AP1 SAP18 ADAM17 CIMAP1B CCNG1 ADA GPR108 BANF1 FCGR1A SAR1A GNG5 C1orf162 REX1BD RBL2 DOCK8 VAMP2 RBX1 MSL3 IMMT TMEM167A TRAT1 ZNF395 IFI6 RGS2 HILPDA GRN SPCS2 YPEL5 CTNNB1 AHSA1 NAGK HMGN2 CYBC1 SRRM2 EIF3J WBP11 PREX1 CDC25B SH3KBP1 LBR HNRNPD JTB LEPROTL1 ARHGDIB ANXA1 DPY30 TCEAL8 CD7 ERH PMPCB EIF3D MXD4 LCK ISG20 GZMM LY9 PHF11 PRDX5 GLIPR1 SNRPD3 SH2D2A ANKRD37 ANP32B GRINA CXCR6 MARK3 RNH1 PRPF38A EGR1 UQCRC2 DAZAP2 PRMT1 LIMS1 RAB5IF COPE ADAM28 MALT1 TIMM13 CCNI A1BG DDX5 RNF149 LAMTOR5 TRA2B CYP27A1 HBA2 COXFA4 PDIA6 ZNF385A BASP1 CAT PSMA7 GLRX RAP2B SP100 CASP4 CD84 NCR3 COX7A2 TIFA ZC3H13 PPIA PFN1 CALM3 CPNE7 OCIAD2 DYNLL1 TUBA1C OASL MYL6 REEP5 ERGIC1 ZC3H15 KIF2A NPC2 DRAP1 CD63 GYG1 ALDH2 CISH XAF1 SARAF CLEC7A MRPL55 CTSA HMOX2 PDLIM2 RNF166 CD58 DPP7 CRBN ATP5F1E BNIP3L PHF5A PIM3 ANAPC5 GALNT2 NDUFS3 SNRNP40 CBX6 SSB ERP44 CD247 UCP2 ETFA CBX3 TUBA1B PPP6C AKTIP NACA MYCBP2 AIF1 HLA-DQA1 C11orf58 SMC6 SRP14 SLC25A3 APBB1IP BRD7 CYBB PPP2R3C SOCS3 CDV3 NDUFB8 MAP1LC3B ILF2 PMF1 DEK SDCBP CCSER2 LRPAP1 CAPN1 TMBIM4 NUCLEOLIN SEC62 RAMAC SCAND1 TTC1 FRG1 ABI3 ARPC4 POLR2L LBH RASSF3 MIEN1 COMMD7 TGFBI CD69 GSTK1 HSD17B10 DDOST UBE2F PFDN6 PTPN6 CHMP2A ZC3H4 C12orf57 IDH3B SEPTIN7 SLC16A3 EEF1D TXNDC9 SNRNP25 EMC7 KTN1 ZNF706 ERGIC2 PCLAF ATP5MJ GDI2 TMCO1 FXYD5 CTLA4 PGK1 TAF10 ADH5 FGD2 SDF2L1 CD164 POLD4 TAOK3 PIK3AP1 ASCL2 PILRA XBP1 RNF181 PARK7 PEPD RAPGEF2 OSM UBE2J2 ARHGAP45 NDUFB10 COX7A2L FAM89B TMED9 ATP6V1G1 HNRNPC PA2G4 JAML VDAC2 EID1 EVI2A SNAP23 MYG1 ITGAX MMADHC HLA-DOB PARP1 CAPZB RRM2 CSTB SDHC CCT7 ALKBH7 LGALS3BP CD3E GLRX3 LST1 NDUFAB1 STMP1 MYO1G ERO1A MSRB1 AKAP13 GLIPR2 OFD1 GCA PKN1 FKBP1A PSMF1 EIF2A IFIT2 NEMF MGST3 CHCHD2 ARL6IP1 DLD BAX PABPC4 LAMP3 GPX4 EOMES CRELD2 COX6A1 CD52 CLEC2D KRT10 IFT25 KDELR2 PSMB9 SYF2 CLIC1 ACAP1 ATP6V0B UGP2 ARF5 UBL5 MFGE8 NUDT21 BOLA3 CEBPD NDUFA5 PAFAH1B1 TMEM176B ANKRD12 SNRPN CST3 LTA4H ANP32A AGPAT2 RBM42 GTF2B HNRNPR SLC3A2 CARD16 F13A1 CXCR4 ANXA6 LSM14A ATP6AP2 H1-10 NDUFS6 RGS19 ACTG1 HLA-C TMEM9B TAF12 DGCR6L ERP29 HNRNPA0 RSRP1 RAN EIF5 C1QBP PSMB6 FAM177A1 ACSL1 RBIS IDH3G ECH1 TCP1 CCT8 CHLSN GNAS SRSF9 FKBP11 XCL2 UBE2V2 RAB7A SERPING1 NDUFS8 MTERF4 CSGALNACT2 UBXN1 DBI ANXA5 CYTH4 ETHE1 RAB9A EREG HSPA8 ALDOA ZNF652 PLEKHF1 IMPDH1 GHITM TIMP2 CUL1 ZAP70 PPP1CC PIN1 RNASEK PUF60 VPS29 MRPL9 SNRNP70 BACC1 LIMD2 WIPF1 GIMAP7 TNIP2 IK GABARAP ACTR3 RHOF NBEAL1 LAPTM4A IRF2BPL TIGIT SYNRG TNFSF13B COX5B HLA-A CCT3 HINT1 RAB11A IDH2 IDO1 MT1F CORO1C PSMD8 IFI16 CLEC4E EPSTI1 RSU1 MLF2 FLT3LG SIGIRR APOL4 RAD23A UQCRQ FMNL1 WDR1 PLEK PDE4B MYL12A TRIM69 EIF3L LRCH4 TMEM140 HM13 SCP2 POLR3GL CAPNS1 XRN1 MED4 SVBP CANX TTC19 BCL2A1 TBCA ZFP36 LEF1 CXCL16 CHP1 STK10 PCBP2 CSDE1 RAB18 GNAI2 PSTPIP1 JAK3
